Paper: PMC7877624
Gene lists read by software from the paper's tables and supplementary files (Rummagene). Names were converted to human gene symbols, whatever the organism studied; row order is not kept.

Column: pone.0246607.s001.xlsx-Sheet1-Gene
Caption: in 1000G, ExAC were taken into consideration. These settings yielded 67 rare coding variants (**S1 Table**)  (XLSX)  Click here for additional data file
Genes (61): AFF3, ALOX5AP, ANKRD36, ATG3, BOD1, CCDC180, CD2AP, COL18A1, CRYBG2, DCHS2, DEFB126, DEMA1, DGKH, EPB41L4A, FCRL3, FGD3, GPRIN1, GXYLT1, IQSEC1, KIAA0040, KMT2C, KRTAP10-7, LFNG, MAML3, MAP2K3, MITF, MMP12, MRI1, MUC19, MUC3A, MUC6, MZT2A, OR4C3, PABPC3, PCMTD1, PDE4DIP, PICALM, PKD1L3, PON3, PRAMEF2, PRB3, PRB4, PRIM2, PRSS2, PSPH, PTPN22, RAI1, RHBG, RORB, SERPINB11, SLC67A2, SLC6A6, TAS2R43, TMEM255B, TUT1, UBXN11, VCX, VPS11, VWA8, ZNF527, ZNF705G
